Paper: PMC10721318
Source: Rummagene, which extracts columns of genes from supplementary tables. Genes are given as human symbols even where the study used another organism, and not in the table's order.

Column: jciinsight-8-172366-s041.xlsx-Figure_3F-Tag
Caption: Supporting data values
Genes (612): AACS AADAT AARD ABCA12 ABCC11 ABCC2 ABHD11 ABLIM3 ACADL ACE2 ACOT4 ACSL1 ACSM1 ACSS3 ACTG2 ADGRV1 AFF3 AFMID AGR2 AKR1B10 AKR1B15 AKR1C2 AKR7A3 ALCAM ALDH3B2 ALDH4A1 ALOX15 ALOX15B AMACR ANKRD30A ANP32E ANXA8L1 APMAP APOD AQP3 AQP5 AR ARFGEF3 ARHGAP40 ARHGEF38 ART3 ASPN ATL2 ATOSA ATP13A4 ATP13A5 ATP6V1B1 AZGP1 BARX2 BCAS1 BCL11A BCL2L14 BIK BLVRB BMAL2 BMERB1 BOC BPI BRINP3 C1QTNF3 C1orf115 C2CD4A C2CD4B C4A C4B C9orf152 CA12 CADPS2 CALB2 CAPN13 CAPN6 CCNO CDCA7 CDH3 CDK18 CEACAM6 CECR2 CEL CENPV CENPW CERS4 CES1 CES3 CHI3L1 CHI3L2 CHODL CHRM3 CHST1 CHST2 CHST3 CILP CITED4 CLCA2 CLDN8 CLGN CLIP4 CLPSL1 CLU CMBL CMTM7 CNTNAP2 CNTNAP3 COL10A1 COL11A1 COL13A1 COL22A1 COL27A1 COL2A1 COL4A5 COL9A3 COMP CORO6 CPLX1 CRABP1 CRABP2 CRACR2B CRAT CREB3L4 CRIP1 CRISP3 CRISPLD1 CROT CRYAB CSRP2 CST1 CUX2 CX3CL1 CXCL17 CYB561 CYB5A CYP2J2 CYP39A1 CYP4X1 CYP4Z1 DAPK2 DBI DCXR DDC DEGS2 DEK DHCR24 DHRS2 DIO2 DLGAP1 DLX1 DMD DNAJC22 DSC2 DSC3 DSG1 DSG3 DUSP10 DZIP1 EBF4 ECHDC2 ECI2 EDARADD EEF1A2 EFHD1 EFNA5 EGF EGLN3 ELAPOR1 ELF5 ELOVL5 EN1 ENPP3 ENTREP1 EPHB3 ESRRG ETFA ETNK2 ETV4 F2RL1 FABP5 FABP7 FAH FAM110C FAM171A1 FAM174B FAM234B FAR2 FASN FAT2 FBP1 FDCSP FERMT1 FGFR2 FGFR4 FIBCD1 FKBP5 FMO4 FMO5 FOLR1 FOXA1 FOXC1 FRMD3 FSCN1 FSIP1 FUT3 FZD4 FZD7 G6PD GABRP GAL GALE GALNT6 GALNT7 GAMT GASK1A GCNT2 GDF15 GGCT GGT1 GHR GLYATL1 GLYATL2 GNMT GPD1L GPM6B GPR160 GPRC5A GPRC5C GPRIN2 GRAMD2A GSR GSTA1 GSTM3 GUSB H2AJ H3C6 H4C4 HAAO HACD1 HAPLN3 HGD HID1 HILPDA HMGCS2 HMGN4 HORMAD1 HOXA10 HOXB6 HOXC10 HOXC11 HPGD HPX HRCT1 HSD17B2 HSPB1 ICA1 ID4 IDH1 IDI1 IFI44L IGF2BP2 IGF2BP3 IL12RB2 IL17RD IL20RA IL34 INPP4B IQGAP2 IQGAP3 IRX1 ITGA11 ITGA9 ITGB8 IYD KANK1 KANK4 KCNE4 KCNK5 KCNMA1 KCNN4 KCTD14 KIT KLF5 KLHDC7A KLK10 KLK5 KLK6 KLK7 KLK8 KLRG2 KMO KRT14 KRT15 KRT16 KRT17 KRT23 KRT5 KRT6B KRT81 KRTCAP3 KYAT1 KYNU L3MBTL4 LAMC2 LARP6 LBP LDHB LDHD LEMD1 LGALS12 LGR6 LIMCH1 LIN7A LMO4 LOXL4 LPCAT3 LRFN4 LRG1 LRP2 LRP6 LRRC15 LRRC26 LRRC31 LRRC75B LTF LY6D MAB21L4 MAOA MAOB MAP2 MAPK10 MB MCCC2 MELTF METRN MEX3A MFGE8 MIA MID1 MLPH MMP11 MMP13 MMP7 MNX1 MOB3B MOGAT2 MPHOSPH6 MPP3 MPV17L MRAS MSLN MSMB MSMO1 MSX2 MT1M MTHFD1L MUC1 MUC16 MUC19 MUC6 MUCL1 MVK MX1 MX2 MYBPC1 MYC MYH14 MYL5 MYOM2 NAMPT NAV2 NCMAP NDNF NDRG2 NES NFASC NFIA NFIB NFIX NFKBIZ NHERF1 NOS1AP NPNT NPY1R NQO1 NRK NRTN NUCB2 NUDT8 NXPH4 OBP2B OBSCN OGFRL1 ORM1 OSBPL5 OSR1 OXER1 P2RY2 PAPSS2 PCDH7 PCOLCE2 PCSK1N PCSK6 PEG10 PEX11A PI15 PIMREG PIP PKIB PKP1 PLA2G4F PLAAT2 PLEKHB1 PLEKHG1 PLEKHG4B PLEKHG7 PLPP4 PLSCR1 PM20D2 PMAIP1 PNMT POF1B PON3 POTEF POTEI PRAME PRKX PRLR PROM1 PRR15 PRR15L PRTFDC1 PSCA PSIP1 PTK6 PTX3 PXMP4 QPRT RAB17 RAB3B RANBP3L RARRES1 RASSF10 RAVER2 RBP1 RBP7 RDH10 REEP5 REEP6 RET RETSAT RGMA RHOB RIC3 RND1 RNF150 ROPN1 ROPN1B S100A1 S100A14 S100A2 S100A6 S100A7 S100A8 S100A9 S100B S100P SACK1A SACK1B SAMD11 SAR1B SC5D SCARB1 SCD SCGB3A1 SCHIP1 SCNN1A SCP2 SCRG1 SCUBE2 SDR16C5 SELENOP SEMA3C SEMA3E SEPHS2 SERHL2 SERINC2 SERPINA3 SERPINB5 SFRP1 SFT2D2 SH3BP4 SHC4 SIDT1 SIGLEC15 SLC16A1 SLC1A1 SLC25A18 SLC25A27 SLC27A6 SLC2A10 SLC34A2 SLC38A1 SLC41A2 SLC44A4 SLC44A5 SLC49A3 SLC60A1 SLC6A14 SLC7A2 SLC7A8 SLC9A2 SLPI SMIM14 SMO SNORC SORD SOSTDC1 SOX10 SOX8 SOX9 SPDEF SPEG SPRED2 SPTSSB SRD5A3 SREBF1 SRMS ST6GALNAC1 ST6GALNAC5 STAC STARD10 STEAP4 STOX2 SULT1E1 SULT2B1 SUSD2 SUSD4 SYNM SYT8 SYTL2 TAF4B TBC1D24 TBX19 TC2N TCF7L1 TDRD1 TF TFAP2B TFCP2L1 TFF3 TGFBR3 THRSP TINAGL1 TM4SF1 TM4SF18 TM7SF2 TMC5 TMEM139 TMEM158 TMEM184A TMEM45B TMEM62 TMEM63C TMEM86A TMPRSS2 TMPRSS3 TNFRSF21 TNNI2 TOX3 TRIM2 TRIM29 TRIM3 TRIM36 TRIM47 TRIM68 TRPS1 TRPV6 TSC22D3 TSKU TSPAN1 TSPAN13 TSPAN15 TSPAN8 TTC36 TTC39A TTLL4 TTYH1 UBD UCP2 UGDH UGT2B11 VANGL2 VASH2 VGLL1 VIPR1 VSTM2L VTCN1 WLS WNK2 WNT6 WNT7B XBP1 ZBTB16 ZBTB42 ZBTB7C ZG16B ZIC1 ZNF462 ZNF521 ZNF552 ZNF595 ZNF613 ZNF626 ZNF689 ZNF737 ZNF883
